Paper: PMC3160424
Gene lists read by software from the paper's tables and supplementary files (Rummagene). Names were converted to human gene symbols, whatever the organism studied; row order is not kept.

Column: 1471-2164-12-369.nxml--Primer_Pairs
Caption: were designed based on the sequences of the two BAC clones, 48E09 (D10) and 65J2**3**  Summary of PCR assessment for contig validation (see Figure 5)ap1p2p3p4p5p6p7p8p9p10p11p12
Genes (5): EXOSC10, EXOSC2, EXOSC6, EXOSC8, EXOSC9
